Gene lists read by software from the paper's tables and supplementary files (Rummagene). Names were converted to human gene symbols, whatever the organism studied; row order is not kept.

Genes (7): ABO, CFDP1, KLF5, CELA3B, WDR59, INHBA, PDX1
Column: v1.xml-TABLE_5-Gene

Paper: PMC8565848
